Source: Rummagene, which extracts columns of genes from supplementary tables. Genes are given as human symbols even where the study used another organism, and not in the table's order.

Genes (27): SULT1C3, TGM4, FABP1, ALDOB, AQP8, SERPINB10, IFIT5, C1QB, C3, GLIS2, IL18, TGM3, CXCL8, HPGD, C1QC, IFNG, CALB1, ADH1B, IL22, MMP7, LGALS1, IL1B, C1QA, ACOD1, ALDH1A1, IL17A, GATD3
Column: 13567_2014_Article_119.nxml--Unnamed_0
Caption: new genes and proteins not yet associated with the chicken’s response to Salmonella infection [**1**]  List of genes induced or suppressed in the chicken caecum 4 days after infection of newly hatched chickens with Salmonella EnteritidisGENES UPREGULATED IN THE CHICKEN CECUMMMP7MUC2LIFIT5ES1IL8iNOSExFABPMRP126SERPINB10TRAP6IRG1SAAC1QAC1QBC1QCC3AVDASL2IL1BIL18CATHL2CATHL3GAL1GAL2LYG2LPGDSRSFRTGM3IgYIgAIgMIgLTGM4IL17IL22IFNGNKLGENES DOWNREGULATED IN THE CHICKEN CAECUMHPGDLOC769608ALDOBCALB1SULT1C3RALDH1FABP1AQP8ADH1B

Paper: PMC4256799
